Paper: PMC9664436
Source: Rummagene, which extracts columns of genes from supplementary tables. Genes are given as human symbols even where the study used another organism, and not in the table's order.

Column: 41598_2022_Article_24100.nxml--Annotated_Gene_of_CpGs
Caption: A recent study conducted in **4**  Mendelian randomization analysis of putatively causal relations of COVID-19 severity-associated CpGs to COVID-19 severityPLCE1CUBAP2LAIM2PM20D1HLA-CDDOUBE2WLHX6
Genes (11): CTSZ, CBX5, PPP1R18, APOB, AXIN1, HOXB6, BCL3, MAP3K5, LFNG, CELF1, SARS1

Column: 41598_2022_Article_24100.nxml--Gene
Caption: A recent study conducted in **4**  Mendelian randomization analysis of putatively causal relations of COVID-19 severity-associated CpGs to COVID-19 severityPLCE1CUBAP2LAIM2PM20D1HLA-CDDOUBE2WLHX6
Genes (9): PM20D1, UBAP2L, DDO, LCE1C, HLA-C, AIM2, UBE2W, OCA2, LHX6

Column: 41598_2022_24100_MOESM1_ESM.xlsx-ST8-Unnamed_3
Caption: Our primary pooled analysis examined association of 20,696,**1**  Supplementary Information
Genes (29): SREBF1, LCE1C, SARS1, LFNG, UBAP2L, MAP3K5, ZNF641, BCL3, GRK4, PPP1R18, DDO, MSANTD1, AXIN1, CELF1, UBE2W, LHX6, AIM2, SKI, THADA, SLC27A1, USP10, PIK3C2B, APOB, CBX5, HLA-C, CTSZ, NFKBIL1, PM20D1, HOXB6

Column: 41598_2022_24100_MOESM1_ESM.xlsx-ST9-Unnamed_3
Caption: Our primary pooled analysis examined association of 20,696,**1**  Supplementary Information
Genes (40): PHOSPHO1, APOA5, PPP2R5A, LRRC8D, DDAH2, HFE, POR, UBE2C, SLIT1, DEDD2, KCNA3, ZSCAN5B, HOXA3, DNAJC6, NME5, CBX5, BANP, PAFAH1B1, RERE, SLC11A1, TTC38, CELF1, SLC7A5, CXXC5, SCNN1A, TTLL11, APOBR, IGFBP6, LRRC43, SREBF1, PIKFYVE, GOSR1, DST, APOB, SYNGAP1, EAF2, CDK6, PSTPIP1, IRF5, VGLL4
